Gene lists read by software from the paper's tables and supplementary files (Rummagene). Names were converted to human gene symbols, whatever the organism studied; row order is not kept.

Genes (7): F10, F11, F12, F3, F5, F7, F8
Column: biomimetics-10-00496.nxml-Table_2-Type

Paper: PMC12383383
